Source: Rummagene, which extracts columns of genes from supplementary tables. Genes are given as human symbols even where the study used another organism, and not in the table's order.

Genes (15): DEFB114, HTN1, DEFB103B, HTN3, CCL28, DEFB4A, DEFB1, DEFA3, SLPI, ADM, S100A7, LYZ, TSLP, DEFA1, CAMP
Column: CMMM2022-2203615.nxml--Gene_symbol
Caption: BRD2 (Bromodomain Containing 2), and GPR29 (also named CCR6, C-C Motif Chemokine Receptor 6). **Table 6**  The correlations between the representative 10 hub genes with DEFB1 in OSCC patientsDEFB118DEFB114DEFB132DEFB136DEFB115DEFB126DEFB110DEFB127DEFB119DEFB113

Genes (10): DEFB136, DEFB114, DEFB126, DEFB115, DEFB119, DEFB132, DEFB127, DEFB118, DEFB113, DEFB110
Column: CMMM2022-2203615.nxml--Name

Paper: PMC8881164
